Paper: PMC12245201
Source: Rummagene, which extracts columns of genes from supplementary tables. Genes are given as human symbols even where the study used another organism, and not in the table's order.

Column: aging-17-206270-s003.pdf-0-GeneSymbol
Genes (33): ATP1A3, CD248, CEP41, E2F2, FBLN2, FBXO9, FLT4, GPR153, IGFBP3, ISM1, LDHD, LRRN3, MANEAL, MAP2K7, MYO6, NAP1L2, NREP, NRIP1, OTUD7A, PARP3, PDE9A, PDGFRB, PI16, PODXL2, PRSS23, RAD54B, SCART1, SEH1L, SERPINF1, TMED10, TMEM41B, TSPAN15, VSIG4
